Paper: PMC4552162
Gene lists read by software from the paper's tables and supplementary files (Rummagene). Names were converted to human gene symbols, whatever the organism studied; row order is not kept.

Column: pone.0136652.s001.docx-0-Genes
Caption: day 9. Commercial references of the primer mixes used for qPCR are detailed in **S1 Table**  Commercial references of the primer mixes used for qPCR.(DOCX)  Click here for additional data file
Genes (6): FLI1 GATA1 HPRT1 KLF1 MYB NFE2
